Source: Rummagene, which extracts columns of genes from supplementary tables. Genes are given as human symbols even where the study used another organism, and not in the table's order.

Genes (20): GLI2 CCN2 CCND3 MYC FGF1 ID1 BIRC5 ID2 AREG SNAI2 CCND2 CCND1 NKD1 AXIN2 SERPINE1 SOX2 SMAD7 BBC3 BIRC2 ITGB2
Column: CAS-114-546-s003.xlsx-Supplementary_Data_5-Supplementary_Data_5_List_of_YAP1_downstream_targets
Caption: mapped as downstream targets of YAP1 in the KEGG Hippo signaling pathway (hsa04390) (Appendix **S5**)  Appendix S5  Click here for additional data file

Genes (5): PIK3CB YAP1 GAPDH CCN2 GAB2
Column: CAS-114-546-s008.docx-6-Amplicon
Caption: the PureLink RNA Mini Kit (Ambion). The expression of mRNA encoding the fusion protein EZR‐RO**S1**  Tables S1–S7  Click here for additional data file

Paper: PMC9899615
